Paper: PMC10349870
Gene lists read by software from the paper's tables and supplementary files (Rummagene). Names were converted to human gene symbols, whatever the organism studied; row order is not kept.

Column: 41598_2023_38637_MOESM1_ESM.pdf-2-ANKRD44
Caption: and have been characterized elsewhere20,25,26. Sequences for these peptides are listed in Supplemental Table **S1**  Supplementary Information
Genes (24): ARF5, ARHGAP33, ARL8A, ARMC6, ATP2B1, ATP5IF1, ATP6V1C2, ATP6V1G1, BAG2, BCAP31, BCL2L13, BTF3L4, CAMK1G, CENPF, CHGB, CISD3, CKS2, CLUH, COPG1, COTL1, COX5A, CRADD, CUTA, DENND2A

Column: 41598_2023_38637_MOESM1_ESM.pdf-3-DEPDC1
Caption: and have been characterized elsewhere20,25,26. Sequences for these peptides are listed in Supplemental Table **S1**  Supplementary Information
Genes (25): DHRS7B, DHTKD1, DLL3, DNAAF5, DNAH10, DNAJA4, DNAJB4, DPF2, EIF4ENIF1, ENOPH1, ENY2, EYS, FAM3C, FARS2, FKBP15, FLOT2, FSD1L, FSIP2, GGA2, GNE, GOLGA4, GTF2A1, H2AC6, H3C1, PRXL2A

Column: 41598_2023_38637_MOESM1_ESM.pdf-4-HAUS8
Caption: and have been characterized elsewhere20,25,26. Sequences for these peptides are listed in Supplemental Table **S1**  Supplementary Information
Genes (26): HBS1L, HECTD4, HEXA, HMCN1, HMGN2, HNRNPR, IQSEC1, IRAK1, IRF3, ISOC2, ISY1, KBTBD3, KCNAB2, KHDRBS1, KIF15, KIF2C, LAMB1, LAMTOR3, LMAN2, LSM8, LTN1, MAPK1, MCUR1, METTL16, METTL3, MRPL50

Column: 41598_2023_38637_MOESM1_ESM.pdf-5-MRPS35
Caption: and have been characterized elsewhere20,25,26. Sequences for these peptides are listed in Supplemental Table **S1**  Supplementary Information
Genes (28): MSI2, NAGA, NCOR1, NDE1, NDUFAF4, NEDD8, NF1, NME1, NMRAL1, NMU, NOC3L, NOL8, NOSIP, NT5DC1, NUCB1, NVL, NXN, OPA1, ORC2, PLRG1, PODXL2, PPFIA1, PTMA, PTPN2, PUS1, RAB11FIP1, RFC2, RIPK1

Column: 41598_2023_38637_MOESM1_ESM.pdf-6-RPL15
Caption: and have been characterized elsewhere20,25,26. Sequences for these peptides are listed in Supplemental Table **S1**  Supplementary Information
Genes (28): RPL26L1, RPLP1, RPS27, RPS27A, RPS5, RSBN1L, RSU1, S100A6, SCAF4, SCOC, SEC22B, SETD3, SGF29, SLC12A9, SPG7, SPIRE1, SRSF11, STARD7, STK38, STUB1, SUMO2, TAF1, TECPR1, THOC2, TLR7, TMA7, TMEM167A, TMEM230

Column: 41598_2023_38637_MOESM1_ESM.pdf-7-TMSB10
Caption: and have been characterized elsewhere20,25,26. Sequences for these peptides are listed in Supplemental Table **S1**  Supplementary Information
Genes (16): TOMM40, TP53BP1, TP53RK, TPM3, TXN2, UBE2A, UBE3C, UQCRFS1, USP9X, UTP14A, WDR3, XPNPEP3, YBX1, ZDHHC6, ZNF48, ZNF830
